Paper: PMC8386171
Gene lists read by software from the paper's tables and supplementary files (Rummagene). Names were converted to human gene symbols, whatever the organism studied; row order is not kept.

Column: Data_Sheet_2.xlsx-gene-x
Caption: genes and the corresponding potential therapeutic candidates was retrieved from DGIdb. As presented in **Supplementary Table 2**  The information of drug prediction of key genes associated with paclitaxel resistance  Click here for additional data file
Genes (24): PTGS2 HTRA1 MLLT11 VEGFA KIF3C CYP26B1 CLDN1 COL1A1 OLR1 GUCY1A2 MFAP2 POGLUT2 MME MUCL1 SPARC ASAP1 FKBP14 CCL26 TSPAN9 FN1 SHOX2 INHBA PHTF2 NUAK1

Column: Data_Sheet_2.xlsx-search_out-search_term; Data_Sheet_2.xlsx-search_out-match_term; Data_Sheet_2.xlsx-search_out-gene; Data_Sheet_2.xlsx-gene_freq-Var1
Genes (11): SPARC PTGS2 NUAK1 VEGFA CYP26B1 GUCY1A2 COL1A1 FN1 INHBA HTRA1 MME

Column: Data_Sheet_1.xlsx-brown_module-geneSymbol
Caption: are shown in Figures 3B,C. Corresponding information of the ESCC-associated modules are provided in **Supplementary Table 1**  The information of ESCC-specific modules identified by WGCNA  Click here for additional data file
Genes (1941): SEMA4D NOX4 LPCAT4 RAB43 TNR MKNK1 CA4 ZNF101 GEMIN6 DYRK3 GPR161 FNTA TYW3 MXRA5 MYO7A ZFP30 APMAP SLC25A19 TP53RK GPX8 PPP4R3A FAM153A ZNF391 SNRNP48 ZNF706 SMIM3 CA10 GLYATL2 UBE2D4 MELTF DHRS12 CSF2 AASDH HBZ NDUFAF1 KIAA1586 JAG1 GNGT1 NMNAT1 PYROXD1 ISLR GSDME YARS1 PLA2G15 PRXL2C BAG1 ST18 CCDC125 COL6A3 ERC2 AARSD1 QSOX1 EGFL6 MAGEA9 CAB39L IGFL2 TMEM39B SP1 SAMD5 SLC25A23 TMEM169 DDX27 TMC7 CLCN4 GCNT3 VPS53 ZNF442 KCNIP4 BCL2L2-PABPN1 CTHRC1 PCSK2 MFAP2 WFDC1 MUCL1 MCC UBFD1 SLC1A4 GLIS2 PRG3 MED10 CYP3A4 MATN3 SLC9A8 ANKRD22 ACOX3 ZNF492 SNRPB2 LRP12 SEMA3A CSPG4 SFPQ HAS3 RNASE11 ISG20L2 PTRHD1 HS3ST1 ITGA5 GRIK3 AJAP1 CCNQ PLAC1 APELA C1orf210 FAM120AOS ZNF672 ACAN RGS16 ZNF223 TSHZ1 PGAP3 RGS20 TIGAR C9orf57 GNB1 ZNF665 COL5A1 ZNF626 IKBIP IL1RAP OXTR NDRG1 MTAP PLBD1 DEFB118 KRTDAP G2E3 THBS2 FKTN MADCAM1 PNPLA1 CPNE2 USP27X KCND2 GART SERPINE2 THOC5 LCN2 BICDL1 SUPT16H APOOL TRA MGST1 CERCAM NEIL2 DHX16 POLR2G OR14J1 CRYL1 CACNA2D3 RAB31 COL13A1 TWIST2 RPS4X GNB5 CTSK NANOG PRSS3 LINGO1 MAGEA4 TMEM178A RBM47 WNT5A EFNB3 ABCA13 TRIM55 OGDHL ADGRE3 NT5DC1 LOC389831 ASPRV1 COL16A1 NOCT CDC27 PSMC4 TMX1 CTAGE15 MRPL32 VPS26B WTAP FZD2 SERPINH1 ADAMTS6 CHSY3 GORASP1 GAS2L1 MTDH MMP10 CAPN5 GPNMB ARMC10 THOC2 SOST LSM1 ESYT1 PPM1K OLR1 RAB13 ADAMTS16 TAF1D AGA MKKS MORC2 GLDC PARP6 WWC1 MEGF10 ADSS1 FLG2 FLVCR2 SDS AGO3 FSTL1 PAQR3 KAT7 USP36 CAMLG PAPPA CST4 POLR3D PSCA PPP4R4 RP1L1 SLITRK2 C5AR1 DZIP1 CNNM2 CYP2F1 KIF3C TLR5 ZNF99 ZNF605 MSRB1 CALU PPA2 FAAH2 ZCCHC2 PCOLCE PCDHB3 PNMA6A GUF1 TST PEBP4 PCTP SERPINB6 LYRM4 ZNF343 NANP ADAM19 KIAA1958 LARP6 JMJD6 LEMD1 GAL3ST4 IRAK1BP1 TMCO5A ANXA11 FOXO4 SPATA2L DNASE2B CD248 CDC25B HAPLN4 SIRPB2 MAGEA3 TAF1B SH3BGRL2 KBTBD3 CAMKMT YRDC COX6A2 ARMC1 ODF2 FOSL1 GXYLT2 VIPR1 B3GNT9 NDE1 ZIC2 TAF5L CPNE6 SAR1B FYB2 TMEM132C GH2 COMMD5 DEPTOR PPTC7 ACAD8 RPRML INO80D SNCAIP NAXD SLC7A8 MMP13 ZNF469 ABAT PGBD5 DHRS11 EPHX2 TPRN MRAS SPATA6L DGKH GNA13 RTF2 CHKB PCCA PCDH17 IGFBP5 MYO5A STX19 GRTP1 PON2 PI15 SCIN CD44 FAM221A DECR2 ATIC TENT4A ANOS1 S100P STEAP1 AK9 CAGE1 RPL3 BRIX1 DDX19A TEX36 CA3 BLACAT1 SLC25A32 NPRL2 APOBEC3A RAG1 AADACL2 VGLL4 PCDHB10 FZD9 GATM ALDH1L1 TMEM158 PFKFB4 AKR1B1 PTPRG OSCAR STYK1 TLCD2 NANOS1 STON2 BACE1 GNL3L LLGL2 CELF5 RANBP17 CELSR3 ITGA11 RAB39A MTURN ALPK2 PAFAH2 DHX33 AACS GAST MPP4 KLF15 VSTM1 HOXA5 POM121L2 DPP4 DPH5 SLC24A2 ANGPTL2 ITFG2 RAB4B MPZL1 UTP20 AP2M1 ROBO1 ATXN3 SNTA1 APBA2 DLX4 PRMT2 ZNF485 CXXC4 FOXC2 FABP4 SNAI2 SPOCK1 SERHL2 EFCC1 ADAMTS2 EFNA1 NCF2 ARFIP2 ZNF625 TADA2B SFRP4 HMGN3 C6 HMGN5 ADAP2 WWP2 LACTB MSANTD3 CCDC144A ZNF660 PAIP2B E2F3 MCU KAT6B DDX59 GOLPH3L SNAI1 CCDC160 CYREN WDR91 EXD2 LPL SLC6A15 DCLRE1B PLXDC1 C14orf132 PATL1 HNRNPUL2 CRISPLD1 C5orf34 SFR1 COL11A1 MRPS25 TMCC2 SERPINB7 MB21D2 GATAD1 EGR2 HYCC1 USP54 RXFP1 SPTSSA ZSCAN16 NEFL ECHS1 RIPOR3 GPRC5A TRNP1 ZBTB9 OR51E1 MT-CO1 UQCR11 GLI2 TRAFD1 RTN4 ZMAT4 COL12A1 GOLGA7 SSH1 ZFP69B CD68 INSYN2A CD58 MIGA2 FN1 ARL4C PANX1 COPZ2 OFD1 KIF26B HPS5 SPARC CFAP68 KHDC1L P4HA3 CDH12 SP5 KYAT3 GLUL ADAM12 SLC38A6 CELF1 GNMT HDHD2 GFPT2 RPL17 MTRF1 HOXA4 LRP2 ZNF420 IL10 ZNF563 IRS1 HSD17B3 ZNF497 SVBP TMEM8B MFSD6 EGFLAM PTPRA NRDE2 SYTL5 CHRM1 ADCY6 THY1 FAM131A CARS1 ADAMTS3 EML6 CRYGN ARHGEF37 MAGEB1 ARSI HOXA10 PTPN1 RPS6KA2 DCAF8 CFAP184 ERBB3 FZD1 AKAP1 CCDC54 ETFBKMT GSTO1 PRR5L OR1A2 EN1 PLPP4 PALM2AKAP2 BTG4 NKX2-3 LUZP1 KLHL27 COL1A1 DDAH1 SUB1 ELOVL5 SH3PXD2B FBXO41 CHML CRAMP1 BIVM GPR27 VEGFA CSMD2 FREM2 ACTL9 MCEE RPS6KA6 TMEM125 GFRA3 OLFML2B LTBP2 MARVELD2 TFCP2L1 CYP26B1 SFXN3 PXN TMEM26 AJUBA UCK1 ATXN7 CPEB3 PWWP3B OTULIN PSMD9 GADD45A XRCC3 TRIM65 DNASE1L3 OLFM1 PABIR3 TUBA4B SPATA1 TMEM144 RALGPS1 NAV1 ZNF264 AGRN CHN1 RAD51B MTERF2 LIMS1 CSPP1 FBN2 CYP4F12 CA14 EEF1AKMT1 TRIM59 LHX2 APOD HOXC13 LENG9 DUOX2 CTSG PMEPA1 LRP2BP SERP2 XRCC4 FKBP7 C11orf87 TBC1D14 TENM3 TRIO FAM47A SCNN1A PHF5A AKR1A1 GSTO2 LGALS1 ZNF613 PLAUR NUP58 LOX TM2D2 GK3 TSBP1 CREM ARL13B SHROOM3 FSTL3 AK3 SHOX2 PLEK2 MRPS17 MTRES1 FBXW2 MPZ BTBD9 RCC2 NRP1 TIRAP HIP1 COL7A1 TUBA3C MAFB ZNF90 MCF2L CHD2 CDR2L ZGRF1 SLC25A20 TNFSF11 DOP1B UBN2 CENATAC RBBP8 KRT222 C4orf33 F2RL2 MCEMP1 NLRC4 SLC17A4 EYA2 P2RY4 C10orf95 CREB5 KRT7 GRB10 DUSP10 NPL HOOK1 RPL14 SH3RF3 MAGEL2 CDC14C C1QTNF6 NAF1 GALNT18 PDLIM4 CEBPZ MNS1 SRSF12 SLX4IP XK FNDC1 KRABD2 CYP2C9 AKR7A2 JOSD1 NDUFAF8 MMP16 DENND1A MORN4 TNC ZNF81 CRB3 COCH SYN2 ZC3H11D MCF2L2 PUS7 TRIM39 BKGD SLC10A1 SERTAD3 ALDH3A1 NKAIN2 GSC PDGFB CCDC59 TSFM HCRT SLC16A10 C1QTNF5 STIMATE LY6K NREP CORO2A HGFAC GAP43 TTN ING5 BLNK DELE1 TMEM45A COL10A1 MAGED2 PCSK9 ECHDC2 CHI3L1 TEKT5 TMEM59 EVA1A WDR54 DMRTC2 KCNQ4 EXOSC9 ZNF33A PCDHB13 RIN2 CPNE8 ITGB5 MYADM CLNK NQO1 CKAP4 GTF2E1 HRCT1 LRG1 IL31RA CDH20 LRRC42 DAZ1 RIOX1 METTL6 TNFRSF10B TFF3 AVPR1A FAM216A HMGCL FOXD1 PRSS2 C11orf52 SLC5A3 PRKAB1 C1orf216 CHMP4C RAD21 CDH11 NIPAL3 MYEOV PSPC1 APBB2 CNDP1 CLYBL CA13 GPRIN2 PLA2G12A C5orf63 ZKSCAN5 ARL8A MAPRE1 CPT2 CCDC71L AAMDC CD200R1 ATP8B1 ADAMTS15 SCUBE2 ZNF697 P2RX1 PNPLA3 CAV2 CSAD DKK2 UPF3A CYP24A1 TUBA4A ESM1 IAH1 GRP SEMA4F FCGR2A CUZD1 ERI3 INO80 TLCD5 FAP MARVELD1 CLEC3B ZNF396 SOX10 COL5A3 CEACAM5 ASH2L MAP7D3 SMDT1 RPS6KA5 NUCB2 DVL2 CNBD1 TANC2 MLYCD PRKCE ACSS2 SSX2B DBN1 ZNF320 DDX53 CCDC181 TCHH SSB DLG3 NTS C11orf16 SPRY4 SLC39A6 C1orf50 IGFBP7 DNAH5 KDM3B RALGAPB MEP1B SPIDR MGME1 SOCS3 LRRC37A COL5A2 DCLRE1C EIF4A3 EHD4 CNIH3 SLC25A16 PTHLH POLR1G RNF13 NIPBL SH3YL1 TTPAL TTC39A GUCY1A2 MANEAL FSTL5 EFHC2 RFLNB SEMG2 DRC11 P3H1 KRT14 TNFRSF11A LYPD1 NETO1 TMPRSS4 STRIP2 ZNF496 SNN BOLA3 PHYHD1 MST1 NAT2 SIK1 CEP83 LETM2 ZNF281 ATP1B1 NR2F6 DCAF4L1 LRRC73 PRELID3A DCBLD2 DVL3 TMEM131L KRCC1 PGAP4 CHRAC1 FBXO15 PRAP1 HEY2 SLC13A5 TMEM150B CORO1C ACTN1 EYA4 SLC47A1 TMEM116 ZNF875 BPIFB4 MACO1 HRH1 ARL6IP6 CACNA1D NDUFB2 HOXD10 HIGD1A FCGR3B HLX COL3A1 FAM194C ANKFN1 LEF1 MIDEAS OCIAD1 PDP1 GCNT2 TMC4 LIPT1 EIF4G3 NYNRIN CMTM3 YEATS2 CRISP2 ZBED11 LRRC15 MMP20 SURF1 NUDT16 RIMS1 TDO2 AKR1B10 ATP5PO CHST2 LDOC1 PKNOX1 NRP2 RPL7L1 MMP3 GM2A TAF11 MLLT11 RPS20 P3H2 RASAL1 TNFRSF12A HMX2 PPP1R26 GATAD2B SATB2 FAM167A NXN REL METTL22 NSUN2 CCL26 TNFRSF11B RIOK1 NKX3-2 MMP21 FAM177A1 CHRNA9 DENND11 NONO ZNF551 CHST15 ANGPT2 FAM3D GRPR YBEY TC2N LAMA3 ZNF573 A1CF NSUN4 NUMBL LRRC8A RNF139 CHST7 CCR9 XPR1 AIRIM ZNF229 KIR2DL4 CCDC8 XPA DYSF BLVRB IL36G PLAC8L1 GPR20 ZNF623 ADGRG6 MYO5C GJA5 MMP14 PLAC8 LDHD ALDH3B1 SNX29 AMIGO2 MMEL1 FKBP10 SCGB1D1 CEACAM6 CCDC150 FBXO17 C2orf68 NASP LRRD1 BICRAL FTHL17 RPIA P4HA1 COL24A1 SGK1 TRIM58 KDM7A CMTM2 EEIG1 CLEC2B THBS4 CEMIP RPS6 HSPH1 C1orf122 ZFP36L1 TAGLN3 PLGLB1 IGF2BP2 CPSF2 STRN3 CDC42BPA MYH10 HNRNPC CARD6 COLGALT2 COX7C CEP19 PROCR RAB3D PROK2 SERPINE1 ELAPOR2 GK5 TMEM200C TOMM34 LIN28B MAP3K1 DOK4 MSANTD3-TMEFF1 MEX3B TMEM70 ASPN SECISBP2L TUSC1 CAPZA3 COL27A1 PRRC2C SRGAP2 FHL3 SEBOX RLN2 PCBD2 ENO2 B3GNT3 ZNF480 C5orf46 SLC16A7 CAMK2D CCNE1 OAZ2 FBN1 ST3GAL2 FTCDNL1 RGS4 DUSP6 C17orf100 MMP8 PPBP SMYD3 NDUFV3 GDAP1 GAD1 PHTF2 NOSTRIN GPR50 BMP4 MYO5B ACOX1 DNMT3B KLHDC10 NTN1 CABYR LAMC2 CST1 TRO ABCD3 ST8SIA2 TSGA10 MRPS6 CYP11A1 COBL SPTSSB KLF7 ELF3 KBTBD6 SDCCAG8 ARL11 SMARCA2 ZDBF2 MTFP1 FBXL22 CDADC1 DCHS1 RGS3 OSGIN2 CHRNA1 DISP2 HEATR5A F2RL1 NBN FMO1 HIBCH TMEM38A AGO2 CKMT2 UBL4A COL18A1 SIX1 CSNK2A2 NUDT12 SLC36A1 DMRTA2 ZKSCAN1 CTDSPL SRPK2 HOXC10 EIF3F CLEC2L SV2A FGF4 SUOX IGBP1 AMBP AMIGO1 ANXA3 RAB40AL FSIP2 ODF2L HAAO EMC8 MAMSTR OVOL2 VWDE TNNI3K ARAP3 PLEKHA7 COL8A1 MCAM SLC7A3 KIFAP3 HTRA1 INHBB KIAA1755 LIPH HUS1B ELOVL6 CASZ1 PRRX1 ASB2 AKIRIN2 GALE PPT1 BDH2 AGPAT4 C1orf74 SHISAL1 F10 PSMA2 NAGS PCLO IL20RA TRIOBP PIK3C2B CDK6 DENND2D HERC6 DHRS2 MME INHBA STC2 MSRA INSL4 LOXL2 SRSF5 ABCA12 NXF3 GALNS GREB1L PRR9 SERPINA7 GALNT12 HHIPL2 KLHDC9 GPATCH11 UBTD1 FBXL14 CYP4X1 VPS13D LIPJ AFAP1L1 GLI3 ENPEP DNM1 S100A1 CRISPLD2 RDH5 CBR4 ZNF829 AGFG1 CAVIN4 GPN2 AMBRA1 HAS2 TGS1 TMEM128 TFAM ACKR1 GLB1L2 GREB1 NEDD1 SELE ZC2HC1C CLDN1 IER5L NPHS2 TSPYL1 ZNF776 POPDC3 OTOS UBL3 INHBE RNPC3 LZIC ZNF91 KATNAL2 F3 PRPF4 COX5A ZNF443 PRRX2 ALX1 EGFR TPST1 DNMBP FAM47B PLEKHH1 PDRG1 ST6GALNAC1 TRIM46 PPP1R1A SUGCT SFTPA1 ESF1 ADGRB2 SIAE ARHGAP35 EPPK1 TNFAIP6 ATPAF2 SMIM14 RAB42 GNA12 ACTR5 ACKR3 SUCLG2 NPTX2 GOPC SPA17 SPP1 FAHD2A CCNDBP1 EPB41L1 ARHGEF40 BCL2L11 CANT1 GJA3 USP53 COL8A2 ZPR1 ADHFE1 DKK3 ARHGAP39 MTFR1L CBLL2 MACF1 EXT1 STX17 RPRD1B POGLUT2 ITPKB CSRNP2 ATAT1 UTP23 CEP135 GATD3 TERF2 ALDH6A1 AEN MAGEA11 TLCD4 DENND2A GK TWIST1 ZNF630 EMILIN3 PSMA4 ZNF763 FADS1 GOLGA7B PCGF1 LIPG FOXD3 CYP3A5 COL6A1 OTC ASB14 PMCH DLX1 FAM3B SCRN1 ALAD SLC22A23 MACC1 AADAT L3HYPDH FLOT1 CYP27C1 KCNQ5 MMUT DSC1 KRT10 SNW1 ECH1 CORO2B EFR3A NPC1 TREM2 ITM2A GLMP TMEM68 DCSTAMP PLEKHA6 SERINC3 BMP8A OSCP1 CEBPB LAMP5 KALRN SULF2 CALB1 ACVR1B BTG3 KIAA0930 VMP1 ZCCHC17 AGPAT3 NATD1 BGN ZNF596 CDC42SE1 NOM1 TRIM9 CYB5A PLLP TREH NHLH1 G3BP1 PLS1 TMEM25 ITGB6 EEF1G PCDHB6 TGFB3 KIAA0408 EPYC RAB40B CCSER1 NOA1 TNFAIP3 NSUN7 FHIT PGS1 FAM20C ZNF682 PARD6B UBQLNL LSM8 TCF4 LAPTM4B PLAU CHSY1 LAMB1 RAB11FIP4 CDH13 PCDH12 SLC28A3 ABCF1 TNIP1 UCHL1 MUC1 FPR1 SPINDOC PKIA YAE1 KCNK9 HTRA3 SPSB1 BRCA2 ENPP6 ETFRF1 DUSP2 BMP8B NKX6-2 PPP1R14C IFI16 RIIAD1 ECHDC3 OSMR ZNF532 ALG14 SOCS1 TMTC2 TJP3 PDGFRL PDPN OR12D2 POLR2C MAGEA6 SLC7A6 TGFB2 MSRB2 L1TD1 FST FPR2 DOLPP1 ELOVL2 CCDC110 STEEP1 IRAK1 SOX11 CCL3 ACP6 USP42 TRIM25 CDNF CDH2 TVP23A CYP2C19 CHAD CCDC174 ITGB1BP1 PRR16 ZNF780B CSK SGSM1 DNAJC8 LAYN BCAT1 CBX7 B4GALNT1 SEMA3G MMD CDH17 CEP89 RLF CXCL8 ASAP1 EFCAB5 SPTA1 FKBP14 LUM STK33 STK17A MTMR12 BEND7 CEBPD MMP24OS SLC44A3 COL1A2 HEG1 SCD5 ODC1 YY1 IGF1R VPS16 HPGD CSNK2A1 FCGR3A SPOCD1 NOL9 PLSCR3 SMIM7 EXTL2 BAZ1A XIRP1 NID2 GAL EPHA10 CCR8 TAP2 PCDHB14 SLC35F4 TCP11L1 MAOA VCAN COA7 BICD1 LYRM7 CEP170 LOC100533997 RASL11B SHC1 C10orf143 RNF152 GRAMD1C NUAK1 C9orf78 TMEM44 ZDHHC2 CDC50B DLX2 TREM1 UNC13B PXDN ITPR2 C17orf78 DUT SVOPL PDGFRB TEF NADSYN1 DONSON CLEC11A HOMEZ SLCO1B3 CREG2 ITPRIPL1 TMPRSS2 CSGALNACT2 MICAL2 SH2D5 AEBP1 MMP19 HEY1 PRICKLE1 LOXL3 MAP4K4 TLX1 MYO1B BPGM ARSJ CD160 GLDN BANP CCT6B HS3ST3A1 TYMP ANKRD18A ERFE FTSJ1 GJC1 PCDHB16 METTL15 FAM219A DR1 SIAH3 NNMT GRHPR SAMD10 LRRC37A2 SQLE EFNA2 SOX12 CLEC7A CERS5 ACOT4 ELF2 RPL9 ARIH2 DYNLRB2 ROPN1B GPR4 TMEM220 DNAJC28 KANSL1L TMEM108 PLXNA1 DUS2 DTD2 TMEM200A BEND6 TGFBI METTL1 ZNF862 CHMP4B CD5L MAGI1 ZNF267 SHISA9 C2CD2 HYI CT45A1 ZNF114 ZSCAN22 METTL5 ZNF658 ZNF554 RETSAT DGKE CLEC5A FANCD2 TMEM52B DUSP16 LYAR MMP2 KCNN2 PINLYP ATP1B2 CPXM1 ADAMTS12 PRSS16 GLS PTRH2 SLC44A5 BCL2A1 HOXA13 CABLES1 CNKSR2 PEX11B COL4A1 DPP10 MMP11 ACYP1 LRRC57 SHCBP1L HOMER2 ASB8 ITGAV NRIP1 UNC5D VDR MTHFD2 ZCWPW2 TOX2 RNF144A HSF2BP PPFIBP2 SLC12A8 ENY2 NUDT2 POSTN MAGEA12 CYP27B1 GPR146 TENM4 CCDC171 ATP10B IBSP CHP1 ARMC9 APOB NRG1 NTF3 ZFHX4 SLC24A4 BCL6 OCLN NFE2 SLC30A10 HEATR9 NELL2 KRT86 ANTXR1 GSKIP SULF1 CBX4 POF1B ZNF85 DNAH17 KLHL35 FOXL2 TNFRSF10D CCL14 FIGLA C16orf89 CLUL1 CHCHD7 MRPL15 DISC1 C2orf72 SORCS3 NUFIP1 ANK3 LGR4 KIAA1671 ING4 MANSC1 THAP6 GPR176 MPC1 PFKFB3 TGIF1 RBMS1 SIRPA TOMM40L CFAP47 SLC15A1 IL1B ZDHHC3 CTSB PDZD9 ACE2 CLEC12B TSPAN9 MACROD2 C18orf21 KMT2D FKBP9 RCN3 RNF24 FOXE1 ZFP3 LMAN2 PPARGC1B MGAT4B ZNF460 MTHFD1 AP3M2 ARL3 SDR42E1 RGCC STEAP1B ATP6V1A EIF5 ZNF214 DUSP7 NRAS STATH NCOA3 SPRR2G MBNL3 PTP4A1 NFATC1 CEP126 CYRIB RPRD2 EFEMP2 ZNF813 REN MAGEA1 IL13RA2 CYB5D2 KCNJ3 RPP25L NPIPB15 SYNE4 MARK3 EDA KIAA1549L PLCD3 NRIP3 CASP10 RHOB DRC1 DNAJC5B MUC20 MICAL3 BIN3 CAV3 HES2 DPM1 CGN MUC5B CST2 IGF2BP3 FUNDC1 FRMD7 CLCN3 STK3 TOP1MT GDI1 CADM3 ANKLE2 STC1 ZNF491 CWC25 COL22A1 LRBA SMC6 C5 RNASEH1 HEYL PRND SMIM12 TRAK1 TFE3 CNEP1R1 PLEKHG1 FOLR3 TNS4 CTNNB1 SRRD AQP9 FTO AGRP DHRS3 COX6C NSMCE2 STBD1 THBS1 RFK PIRT AP4B1 KRTAP5-9 MRPS5 ADAMTS9 KRT75 CCNJ RGS1 GREM1 SNX6 MRC2 MUSK KIRREL1 CLEC4E STPG4 IL40 GDPD1 COL4A2 ERLIN2 ACADL SAC3D1 ODAPH ABHD17C COL19A1 ZNF662 POLB ARL9 COL20A1 ARHGAP44 DEXI HK2 SVIP CDKN2C PRIMA1 TLR3 PSMA7 TNFRSF10A WNT2 COQ8A BCL11B ZNF880 CCN6 FGD4 FBXO9 SLC4A8 MTSS1 RP9 MXRA8 PHF20L1 TSHZ3 ZNF345 CMTM5 SLC31A2 LRP10 TIGD4 MYC FTSJ3 MSN HADH GLA CCN4 GABRG2 MAGED4 CLEC4D CYP3A43 PCDHB2 SPOP ZNF33B RAB27B TCEA3 TOP1 POGLUT1 DESI2 ZC3HAV1 EZHIP IRX5 SPAG16 PTX3 FOXS1 GCKR KCNG3 DSE TNNC2 SH2D4A SLC18B1 AKR1D1 IFT43 UNC45B FOXG1 CDH9 COL17A1 KIF9 B3GNT6 PTGS2 PPP1R13B FJX1 ACVR2B USP4 TAT ARV1 THBD RASIP1 SAP30BP SDK1 TAC3 RASGEF1C BCL10 LRRC4C HMGA2 KERA CD1E OSM CDPF1 LRRC32 RDH8 ADIPOR2 LCA5L SEC14L5 INPP5F C22orf39 CYP2C18 ART3
